Paper: PMC9097074 (part 1 of 2)
Gene lists read by software from the paper's tables and supplementary files (Rummagene). Names were converted to human gene symbols, whatever the organism studied; row order is not kept.

Column: 12920_2022_1241_MOESM1_ESM.xlsx-Supplementary_table-Unnamed_1
Caption: analysis. Figure 3b shows the significance of these genes in the red module, and **1**  Additional file 1. The detailed gene information of each module
Genes (274): ABCG2, ADGRG4, ADGRG7, ADGRL3, ADIPOQ, AGAP4, AIPL1, AMDHD1, AMER2, AMFR, ANGPT1, ANKRD18A, ANKRD26, ARSB, ART3, ATOH7, ATP6V0D2, BEX1, BMP5, BPIFA1, BTBD18, C11orf87, C20orf203, C5orf47, C5orf58, C7, C8orf48, CALHM1, CCDC122, CCN4, CD200, CD93, CDCA7, CDH13, CDH17, CDH19, CDH6, CDO1, CELF4, CENPF, CEP70, CERS3, CLDN11, CLEC1A, CLEC3A, CLEC4M, CNTN1, COL15A1, COL6A3, CRABP1, CSN1S1, CXCL11, CXCL13, CYBB, CYLC1, DACH1, DCAF4L1, DDIT4L, DEFB114, DEFB129, DKK1, DKK2, DLC1, DMBX1, DNAH14, DOK5, DYNC1I1, EGR2, ELAVL2, EPSTI1, ERV3-1, EVA1A, FAM111B, FAM9B, FANCB, FAT3, FHL5, FOXC2, FOXR2, FZD7, GABRA4, GABRG1, GALNT13, GAPT, GASK1A, GIMAP7, GIMAP8, GJB6, GLDC, GLRA3, GNRHR, GOLGA6L6, GPHRB, GRIA4, GRIN2B, HAS2, HDX, HECW2, HOXD1, HRH4, HS3ST3A1, HTN1, IFNA14, IGDCC3, IL1A, IL22RA2, IL26, IL36B, IRS4, KCNA5, KCNB1, KCND2, KCNQ3, KCNT2, KLHDC7B, KLHL1, KNL1, KRT24, KRTAP17-1, KRTAP4-3, KRTAP4-9, KRTAP9-4, LEPR, LGR5, LHX8, LIMS1, LIN7A, LPAR4, LRRC63, LRRD1, LYPD4, MAGEA8, MAGEB18, MAGEB4, MAGEC2, MATN3, MCF2, MCF2L2, MEX3D, MISO1, MOXD1, MRGPRX1, MS4A1, MS4A5, NANOG, NAV3, NCKAP5, NEIL3, NEUROD6, NIPSNAP3B, NKAIN2, NOVA1, NR2E3, NRSN1, NUF2, OCA2, OGN, OLFM2, OR12D3, OR2J2, OR5H1, OR5P2, OR7A5, OR7D2, OR8G1, PCDH10, PCDH15, PCDHB15, PCDHB5, PDZRN4, PEG3, PENK, PI15, PKIB, PLA2G4D, PLP1, PM20D1, POPDC1, POU4F2, PPBP, PTCD2, PTCHD1, PTGER3, PTH2R, PTX3, QRFPR, RAD51D, RBM46, RGS7, RIMBP2, RIPPLY3, RNASE7, RNF157, RORB, RP1, RTKN2, S1PR3, SALL1, SATB2, SCLT1, SCN1A, SCUBE3, SERTM1, SLC10A4, SLC13A1, SLC17A6, SLC17A8, SLC1A6, SLC30A10, SLC38A11, SLC38A4, SLC39A12, SLC6A1, SNAI2, SPTA1, SRGAP2, ST8SIA2, STATH, STAU2, STK32B, SYCP1, SYDE2, SYN2, TAAR2, TAC1, TAS2R45, TAS2R8, TCEANC, TDRD1, TDRD6, TDRD9, TERB2, TET1, TGFB1I1, THEMIS, TLL1, TMCO5A, TMEM100, TMEM255A, TMEM26, TMEM45A, TMPRSS11B, TMSB15B, TOP1MT, TOP6BL, TPH2, TRDN, TRHDE, TRIM51, TSPYL6, TUBAL3, TUBB2B, UPP2, VN1R3, VSTM2A, VWC2, VWDE, WIF1, WNT6, XCR1, ZBTB6, ZCCHC18, ZDBF2, ZIC2, ZNF124, ZNF157, ZNF280B, ZNF385B, ZNF578, ZNF583, ZNF670, ZNF831, ZNF850, ZNF99

Column: 12920_2022_1241_MOESM1_ESM.xlsx-Supplementary_table-Unnamed_2
Caption: analysis. Figure 3b shows the significance of these genes in the red module, and **1**  Additional file 1. The detailed gene information of each module
Genes (787): AAAS, AADAT, AAGAB, ABHD14B, ABL2, ACACB, ACAT1, ACOT13, ACSBG1, ACSS3, ACTR1A, ADAMTS15, ADCY6, ADGRF1, ADGRF5, ADH7, ADRA2A, AFAP1L2, AGBL4, AGFG2, AHCYL2, AK3, AKAP13, ALOX15, ANAPC10, ANKEF1, ANKRD17, ANTXR2, ANXA3, AP2B1, AP3B1, AP4M1, APH1A, APOBEC4, AQP5, AQP6, ARF5, ARHGAP12, ARHGAP19, ARHGAP22, ARHGAP33, ARHGEF11, ARHGEF7, ARL10, ARL4C, ARMH4, ARPC1A, ARPC1B, ASS1, ATF6, ATP1A1, ATP2A3, ATP2B4, ATP6V0A2, ATP6V0A4, ATP7B, ATXN2L, B3GNT3, BABAM1, BBOX1, BCCIP, BCL2L15, BCO2, BDH1, BFAR, BICDL2, BLCAP, BLOC1S1, BLTP2, BMS1, BORCS8, BRD2, BSG, BST1, BTBD7, BTG4, BTN3A3, BTNL9, BTRC, C10orf95, C16orf89, C19orf18, C19orf33, C19orf44, C19orf53, C22orf15, C3orf52, C4BPB, C4orf33, C6orf120, C9orf43, CA5B, CACNG6, CAND2, CAPN5, CARHSP1, CASKIN1, CASP3, CASP7, CATSPERD, CBARP, CBLL1, CBR1, CBR3, CBX7, CCDC160, CCDC181, CCDC93, CCN1, CCNA1, CCNG1, CCNH, CCT3, CCT5, CCT7, CD63, CD8A, CDC20B, CDC26, CDC37, CDC7, CDCA4, CDK5RAP3, CDON, CEBPG, CELF2, CEMIP2, CEP112, CES1, CFAP100, CFAP126, CFAP298, CFAP36, CFAP54, CFAP57, CFB, CHD8, CHMP1A, CHST12, CHURC1, CIART, CLCN4, CLDN7, CLIC1, CLNS1A, CMPK2, CNGA4, COL27A1, COPS3, CORO2B, CP, CPAP, CRACR2A, CREB3, CREB3L4, CRK, CROCC, CROT, CTDSP1, CTF1, CTPS1, CTSZ, CUTC, CWC15, CWC27, CX3CL1, CYB5B, CYB5R1, CYFIP2, CYP27C1, CYP2A13, CYP2A7, DARS1, DCPS, DDX6, DENND1A, DESI1, DFFB, DHRS7B, DHTKD1, DHX32, DHX9, DIP2C, DIS3L, DIXDC1, DLG3, DNAH10, DNAH11, DNAJB11, DNAJB13, DNAJC12, DNAJC5, DNAJC7, DNAL4, DOP1B, DPYSL3, DRC2, DSC3, DTHD1, DUSP3, DYDC1, DYNC2H1, DZIP1L, ECI2, EEA1, EEIG1, EFCAB7, EGFR, EHD2, EIF3D, ELK1, EMG1, EML6, EPHX2, ERBB2, ERCC3, ERGIC3, ERICH5, ERP29, EXOC4, EXOSC1, FABP6, FAH, FAM131A, FAM162A, FAM186A, FAM219B, FAM3D, FAR2, FAU, FBLN5, FBXL12, FBXL20, FBXW2, FCF1, FERMT2, FHAD1, FIP1L1, FIS1, FKBP2, FLACC1, FNBP4, FOLR1, FOXO4, FOXP2, FTH1, FUCA1, FUS, FUT1, FYRD1, FZD1, GABBR1, GADD45A, GALNT10, GALNT5, GALNT6, GANAB, GAS2L2, GATA6, GATAD1, GBP1, GBP6, GCHFR, GDAP1, GEMIN6, GEMIN8, GGT7, GJB5, GLB1L, GLB1L2, GMPR2, GNPNAT1, GOLGA3, GON7, GPAT3, GPAT4, GPC4, GPR171, GPX7, GSDMB, GSN, GSTP1, GTF2B, GUCD1, GUF1, GYG2, H1-2, H2BC4, HAPLN3, HCN3, HDAC7, HDAC9, HEG1, HEMK2, HEXB, HGFAC, HHAT, HHLA2, HLA-E, HLF, HMBOX1, HSBP1L1, HSD17B3, HSPA5, HYAL2, HYPK, IARS2, ICAM2, ID1, IDH2, IER3, IFNAR2, IFT172, IFT43, IFT56, IFTAP, IGFBP2, IGFBP3, IGSF10, IL10RB, IL18, ILF2, INAVA, INTS14, INTS3, IRS1, ITGBL1, JAM3, JMJD1C, JPT1, KAZN, KCTD11, KCTD3, KIAA0753, KIAA2012, KLHDC8B, KLHL15, KRT18, KRT19, KRT23, KRT7, KRT8, LAMB2, LAMP3, LAMTOR2, LAP3, LARGE1, LEO1, LMAN2, LMNA, LMO7, LPCAT1, LRP4, LRRC23, LRRC37A3, LRRC8A, LTN1, LUC7L, MACC1, MAD2L1, MAGED2, MALL, MANF, MAOA, MAP3K13, MAP3K19, MAP3K7, MAP7D1, MARCKSL1, MAZ, MCCC1, MCPH1, MED17, METTL27, MFSD2A, MGAM, MGAT1, MIA3, MICAL3, MINDY3, MIPEP, MIS18BP1, MISP, MKLN1, MMP1, MMP10, MMP19, MOB1B, MOB3A, MOGS, MORN2, MORN4, MORN5, MOV10, MPZL1, MRPL13, MRPL16, MRPL24, MRPL27, MRPL32, MRPL40, MRPS11, MRPS23, MRPS28, MRPS9, MSLN, MSRB3, MTIF3, MTNAP1, MTRES1, MTRF1, MTSS2, MTTP, MTUS1, MUC16, MUC20, MXD1, MYOM2, NAA15, NAALAD2, NCF2, NDUFA13, NDUFB9, NEK10, NELL2, NEU1, NFATC2, NFE2L3, NGDN, NHERF2, NKIRAS1, NKTR, NME7, NMNAT2, NMNAT3, NMU, NOCT, NOL12, NOTCH3, NPAS2, NPHP1, NPHP3, NPR2, NQO2, NR1D2, NRP2, NT5E, NUPR1, NYNRIN, OAZ2, ODAD2, ODAD3, ORAI1, ORMDL2, OSGEP, OSR1, OXCT1, OXTR, P4HB, PAPLN, PBDC1, PCBP1, PCCB, PCYOX1L, PDE4DIP, PDE8B, PDIA3, PDZD2, PEG10, PET117, PEX26, PEX6, PFN1, PGD, PHF13, PI4KA, PIBF1, PIEZO2, PIGQ, PIGU, PIK3R1, PIK3R3, PIR, PLAAT3, PLAGL2, PLD2, PLEKHH2, PLK2, PLPP2, PLPP3, PLXNB1, PNLDC1, PODXL, POF1B, POLR3C, POLR3K, POMZP3, POU6F1, PPAT, PPIB, PPIG, PPIH, PPIL1, PPM1E, PPP1R10, PPP1R11, PPP1R16A, PPWD1, PRB4, PRDM16, PRELID1, PRKAG1, PRKCD, PRPF38A, PRR15L, PRRT2, PRSS16, PSMB3, PSMB6, PSMB8, PSMC3, PSMD4, PTGES, PTGFR, PTGR1, PTOV1, PTPMT1, QRSL1, RAB14, RAB37, RAB3IP, RAB6B, RABGEF1, RAD51C, RAD54B, RAD9A, RAI2, RALGAPA2, RAPGEFL1, RBM38, RCAN1, RER1, RETREG3, RFT1, RFXANK, RGMB, RIC3, RIMKLB, RNASE1, RNASE4, RNF128, RNF145, RNF181, RNF207, RNF41, RNFT2, ROCK2, ROPN1L, RPH3AL, RPL11, RPL35, RPS3, RRAD, RRAGC, RSAD2, S100A10, S100A14, S100A2, S100A6, SAMD9, SAMTOR, SCO1, SCOC, SCRN1, SDC1, SDHB, SDHD, SDK1, SEC61A1, SEL1L3, SELENON, SEMA3A, SEMA3E, SERINC1, SERPINB11, SERPINB4, SERPINB6, SERPINB7, SERPINF1, SF3B6, SFSWAP, SFXN4, SH3RF3, SHMT1, SHROOM1, SIAH2, SIK3, SIRAL1, SIRAL2, SIX2, SLBP, SLC16A9, SLC25A25, SLC25A38, SLC25A39, SLC35A3, SLC35F2, SLC3A1, SLC44A2, SLC49A4, SLC5A1, SLC66A3, SLC7A6OS, SMAGP, SMARCB1, SMARCC2, SMARCD2, SMC2, SMC3, SMC4, SMIM13, SMYD3, SNF8, SNRNP35, SNRPD1, SNRPD2, SNRPF, SNU13, SNX24, SORD, SOX13, SPACA9, SPAG8, SPATS1, SPATS2, SPECC1, SPTLC2, SQOR, SRD5A2, SRSF4, ST7L, STAP1, STIM2, STIP1, STK40, STOML2, SURF4, SVBP, SVOPL, SYAP1, SYNE1, SYNE2, SYNGR2, SYS1, TACO1, TAF12, TARS3, TBC1D22B, TCAF1, TCEA1, TCEA3, TCFL5, TEF, TENT5A, TESMIN, TGFBRAP1, TGM2, THNSL1, TIMM8B, TKT, TM4SF1, TM7SF3, TM9SF1, TM9SF4, TMCO6, TMEM101, TMEM181, TMEM190, TMEM203, TMEM219, TMEM250, TMEM41A, TMEM44, TMSB4X, TNFRSF12A, TNFRSF19, TNFSF15, TNNI3, TNNT1, TOLLIP, TOP1, TOP2A, TOR3A, TOX4, TP53RK, TPM4, TPR, TRAF7, TRAFD1, TRAPPC2L, TRIM25, TRIM29, TRIM56, TRNAU1AP, TSC22D3, TSEN15, TSPAN1, TSR2, TTBK2, TTC33, TTI2, TTLL12, TTLL4, TUB, TUBB, TULP3, TWF1, U2AF1, U2AF1L4, UBAC2, UBE2G2, UBE2V2, UBXN7, USF3, USP37, USP40, UTP15, UTP6, VAMP8, VCP, VIM, VIRMA, VKORC1L1, VNN1, VNN2, VPS25, WARS2, WDHD1, WDR31, WDR70, WDR93, WFDC6, WIPF2, WWC1, YBEY, YIF1B, YPEL3, ZBED4, ZBTB20, ZCCHC24, ZCCHC9, ZDHHC4, ZFP14, ZFTA, ZFYVE27, ZFYVE9, ZG16B, ZHX1, ZNF132, ZNF141, ZNF182, ZNF211, ZNF212, ZNF248, ZNF284, ZNF318, ZNF33B, ZNF354A, ZNF354C, ZNF37A, ZNF396, ZNF398, ZNF44, ZNF516, ZNF570, ZNF573, ZNF589, ZNF7, ZNF709, ZNF763, ZNF780B, ZNF836, ZNF862, ZRSR2, ZSCAN29, ZSWIM7, ZW10

Column: 12920_2022_1241_MOESM1_ESM.xlsx-Supplementary_table-Unnamed_3
Caption: analysis. Figure 3b shows the significance of these genes in the red module, and **1**  Additional file 1. The detailed gene information of each module
Genes (57): AADAC, ACOT8, BEX5, BMAL2, C12orf57, C3orf70, C8A, CD1C, CD274, CD44, CDH26, CEACAM5, CENPW, CLC, CLCA1, CNRIP1, CPA3, CPNE4, CST1, CST2, CST4, CXCL14, DHX35, ETHE1, FAM171A1, FERMT1, FSCN1, FZD5, ITGA10, ITLN1, JCHAIN, KIT, LRRC31, MPPED2, MS4A2, MUC12, NABP1, NEK6, NOS2, P2RY14, POSTN, PTGS1, RGS10, RGS13, RUNX2, SERPINB10, SERPINB2, SLC18A2, SLC39A14, SLC39A8, TPSAB1, TPSB2, TRIM7, UTP20, UTS2, WFDC1, ZMAT4

Column: 12920_2022_1241_MOESM1_ESM.xlsx-Supplementary_table-Unnamed_4
Caption: analysis. Figure 3b shows the significance of these genes in the red module, and **1**  Additional file 1. The detailed gene information of each module
Genes (276): ACO1, ACSL1, ADA2, ADAMDEC1, ADCY7, ADGRE1, ADTRP, AIF1, ALOX5, ALOX5AP, ANO5, ANPEP, AOC3, APBB1IP, APOC1, APOC2, AQP9, ARHGDIB, ATP10A, AXL, BCL2A1, BRSK1, BTK, C1QA, C1QB, C1QC, C1orf162, C1orf54, C2, C3AR1, C8B, CAPG, CARD16, CASP5, CCDC88A, CCL18, CCL20, CCL23, CCL4, CCR1, CCRL2, CD14, CD163, CD300LF, CD36, CD52, CD53, CD5L, CD69, CD83, CD84, CD86, CEACAM8, CLEC12A, CLEC2B, CLEC4A, CLEC4E, CLEC5A, CLEC7A, COLEC12, COLGALT1, CORO1C, COTL1, CPE, CPVL, CRTAM, CSF1R, CSF2RB, CTSD, CTSL, CTSW, CXCL10, CXCL2, CXCL3, CXCL5, CXCL9, CXCR2, CXCR4, CYTIP, DAB2, DAPK1, DCSTAMP, DDX60L, DNAJC5B, DOCK10, DOCK11, DOK3, DPEP2, DPYSL2, DSC2, EMP3, EVI2A, EVI2B, FABP3, FABP4, FABP5, FBP1, FCER1G, FCGR1A, FCGR2A, FCGR3B, FCRL1, FGD5, FGL2, FGR, FHL1, FLI1, FLNA, FMNL3, FN1, FOLR3, FPR1, FRMD4A, GAB3, GBP2, GGTA1, GIMAP4, GIMAP6, GLDN, GMFG, GNG11, GPNMB, GPR65, GPR85, GPRIN3, GRN, HAVCR2, HBEGF, HCLS1, HLA-DMA, HLA-DPB1, HLA-DQA1, HLA-DRA, HMOX1, HP, HSD3B7, HTRA4, IFI44L, IFIT2, IGSF6, IKZF1, IL10RA, IL12RB1, IL1B, IL1RN, IL2RG, IL7R, INHBA, IRF8, ITGAL, ITGAM, ITGAX, ITGB2, JAML, KCNAB1, KCNMA1, KLF11, KMO, LAIR1, LAPTM5, LCP1, LCP2, LHFPL2, LPL, LST1, LTA4H, LY86, LY96, MAFB, MAN1A1, MARCHF1, MARCO, MCEMP1, MEGF9, MFNG, MICB, MMD, MME, MMP12, MNDA, MPEG1, MRC1, MS4A14, MS4A4A, MS4A6A, MS4A7, MSN, MSR1, NEXN, NLRC4, NR1H3, NR4A3, OAS3, OASL, OLR1, OPN3, OSCAR, P2RX7, PAG1, PARVG, PCOLCE2, PDE4B, PDGFD, PECAM1, PHACTR1, PIK3AP1, PIK3R5, PLA2G7, PLBD1, PLEK, PLIN2, PLXDC2, PPARG, PROK2, PTGS2, PTPN22, PTPRC, RBP4, RGS1, RGS18, RTN1, RUBCNL, S100A4, S100A8, S100A9, SAMD4A, SAMSN1, SASH3, SCD, SELL, SERPINA1, SERPINA3, SERPING1, SGPP1, SIGLEC1, SIRPA, SIRPB1, SLA, SLC15A3, SLC16A10, SLC1A3, SLC2A3, SLC31A2, SLC47A1, SLC7A7, SLCO2B1, SNX10, SNX20, SOCS2, SOCS3, SPARC, SPI1, SRGN, STAC, TFEC, TFRC, TGFBI, THBD, TIAM1, TIMP2, TLR8, TM6SF1, TMEM170B, TMEM273, TMEM52B, TNFAIP6, TNFSF13B, TPP1, TREM1, TUBB6, TYROBP, UPP1, VSIG4, WIPF1, ZEB2, ZNF331

Column: 12920_2022_1241_MOESM1_ESM.xlsx-Supplementary_table-Unnamed_5
Caption: analysis. Figure 3b shows the significance of these genes in the red module, and **1**  Additional file 1. The detailed gene information of each module
Genes (494): AASS, ABCB10, ABCC4, ACAD8, ACTR2, ADAM9, ADGRA3, ADGRG6, AGPAT5, AGPS, AJUBA, AKAP11, ALDH18A1, ALDH5A1, ALG10, ANKIB1, ANKRA2, ANKRD13C, ANKRD50, ANO6, ANOS1, ANTXR1, AP1AR, APAF1, APPL1, ARHGAP20, ARHGAP29, ARHGAP42, ARHGAP5, ARHGEF26, ARL13B, ARPIN, ARRDC3, ASAP1, ASF1A, ATAD2B, ATF1, ATF2, ATG12, ATL2, ATOSA, ATXN7, AVL9, B3GLCT, BACH1, BAG4, BCL10, BCL11B, BCLAF3, BCOR, BET1, BMP2K, BMPR1A, BOD1L1, BRAF, C2orf69, C2orf76, C3orf38, CAAP1, CALM1, CAPN7, CAPS2, CAPZA2, CARD8, CARMIL1, CASD1, CASP8AP2, CAV1, CCDC43, CD9, CDC73, CDKAL1, CDKL2, CENPQ, CFAP161, CFAP418, CFL2, CFLAR, CHD1, CHM, CHMP2B, CHPT1, CHRAC1, CITED2, CKAP2, CLIP4, CMTR2, CNEP1R1, CNTLN, CNTN3, CNTN5, COG6, COL4A5, CPEB2, CPNE8, CRISPLD2, CSRNP2, CTBS, CTH, CTSO, CUL5, CXXC4, CYBRD1, CYP4X1, CYRIB, DCAF17, DCBLD2, DCK, DCPH1, DCUN1D1, DENND1B, DMAC2L, DMXL1, DNAJB14, DNAJB4, DNAJC6, DOCK5, DOCK7, DOCK9, DPY19L2, DPY19L4, DSG2, DUSP19, DZIP1, E2F7, EAPP, EDEM3, EEIG2, EIF2AK3, EIF3C, EIF4E3, ELF1, ELOVL7, ENPP4, EP300, ERBIN, EVI5, EXOC8, EYA1, FAM117B, FAM135A, FAM161A, FAM241A, FAM76A, FBN2, FBXL4, FBXO3, FBXO8, FCHO2, FEM1C, FGFR1OP2, FHDC1, FHIP1A, FIGNL1, FLVCR1, FMN2, FMO2, FMR1, FNDC3A, FNIP1, FNIP2, FOXN2, FOXQ1, FSAF1, FUT8, FZD6, GABPA, GALNT3, GAS1, GATM, GCH1, GEMIN5, GIPC2, GJA1, GLCCI1, GLIPR1, GPATCH11, GSTCD, GTF2A1, HELLS, HEY2, HIBADH, HLTF, HMG20A, IGSF11, IL1RAP, IMPACT, ING5, IQGAP2, IRF2, ISOC1, ITM2A, JPH1, KANSL1L, KAT2B, KBTBD6, KBTBD8, KCNMB2, KIF11, KIF16B, KLHDC1, KLHL20, KLHL24, KLHL31, KMT2A, KPNA5, L3MBTL3, LATS1, LCA5, LIFR, LMBRD2, LNPK, LRIF1, LRIG3, LRRC40, LRRK2, LRRN1, LSM12, LYSMD3, MACO1, MANEA, MAP4K3, MAP7D2, MCC, MCFD2, MCM9, MCMBP, ME2, MED4, MEST, MEX3C, MIER1, MIER3, MINDY2, MKX, MOB4, MORC3, MOSPD2, MPL, MPZL2, MREG, MSANTD3, MTF2, MTPN, MTX2, MYSM1, MZT1, N4BP2, NAMPT, NBPF3, NDFIP2, NEK7, NEMP1, NFXL1, NFYB, NKAPD1, NPAS3, NR3C1, NRIP1, NT5C3A, NUP205, NUP58, OAS2, OLFML2A, OSBPL11, OSGEPL1, PAK2, PANK1, PANK3, PAPOLG, PARD6B, PAX9, PAXBP1, PDIK1L, PDK4, PDS5B, PELI1, PELI2, PER3, PEX2, PGM2, PHF6, PIAS2, PIGL, PIGW, PJA2, PKD2, PKP2, PLEKHF2, PLEKHG1, PLK4, PLS1, PLSCR1, PLSCR4, PNPLA4, POGLUT1, POLK, PPARGC1A, PPIL3, PPIP5K2, PPP1R9A, PPP2R3A, PPP3R1, PPP4R4, PRIM2, PRKAR2B, PRKD3, PRKDC, PRMT3, PRMT6, PRPF39, PRRC1, PRRG1, PRRG4, PTBP2, PTPN12, PTPN21, RAB18, RAB33B, RAB8B, RAP1GDS1, RAP2B, RAPGEF6, RASA2, RASSF8, RB1, RBBP4, RBM12, RBM26, RBM27, RBM6, RBMS3, RCBTB1, REV3L, RFWD3, RHOBTB3, RICTOR, RIF1, RIPOR2, RLIM, RNF111, RNF38, RNFT1, RP2, RPRD1A, RPS6KA5, RPS6KB1, RRAGD, SAV1, SCML1, SDHAF3, SEC22B, SEC24A, SEC24D, SELENOI, SEMA3C, SEPHS1, SERPINB13, SFR1, SH3BP2, SHISA2, SHPRH, SIKE1, SKIL, SLAIN1, SLC15A1, SLC16A4, SLC16A7, SLC25A32, SLC28A3, SLC2A13, SLC35D1, SLC39A10, SLC4A4, SLC5A3, SLC9A6, SLC9D1, SLCO4C1, SLIT2, SMAD1, SMAP1, SMCHD1, SNX16, SOCS4, SOCS5, SOWAHA, SOX4, SOX9, SPAST, SPATA6, SPIN4, SPOP, SPRED1, SPRED2, SPRY1, SPRY2, SREK1, SRFBP1, SRPK1, SSPN, SSX2IP, ST8SIA4, STARD4, STEAP4, STK17B, STK38L, STON2, STRN3, STXBP5, SUV39H2, SYNC, TBC1D32, TBC1D9, TBCEL, TET2, TEX26, TFAM, TGDS, TGFBR2, TLR3, TMA16, TMEM135, TMEM144, TMEM209, TMEM33, TMEM38B, TMEM64, TMEM65, TMEM87B, TMF1, TMPO, TNFSF4, TOMM22, TP63, TPH1, TRAPPC13, TRAPPC2, TRAPPC8, TRERF1, TRIO, TRIP11, TRMT10A, TRPM7, TRPS1, TRUB1, TSHZ1, TSPAN12, TTC9, TUBE1, TUBGCP3, TWSG1, UBE2B, UBE2W, UGT8, USP32, USP45, USP53, VAMP7, VPS37A, WDR36, WDR37, WNT5A, WWTR1, XK, YIPF4, ZBTB14, ZBTB21, ZBTB26, ZBTB34, ZC3H13, ZCCHC14, ZDHHC2, ZFP30, ZKSCAN3, ZNF107, ZNF22, ZNF280C, ZNF367, ZNF391, ZNF397, ZNF468, ZNF543, ZNF609, ZNF623, ZNF624, ZNF675, ZNF677, ZNF678, ZNF697, ZNF717, ZNF738, ZNF814, ZNRF2, ZSCAN12
